Paper: PMC11525936
Source: Rummagene, which extracts columns of genes from supplementary tables. Genes are given as human symbols even where the study used another organism, and not in the table's order.

Column: 41467_2024_Article_53752.nxml-Table_1-Targeted_protein
Genes (20): ACTA2 CD163 CD19 CD34 CD4 CD44 CD68 CDH1 CLDN5 COL1A1 DCN EPCAM MKI67 MRC1 PDPN PRX SOX2 SOX9 VIM WT1

Column: 41467_2024_53752_MOESM1_ESM.pdf-0-Antibodies
Genes (53): ACTA2 AIF1 ASCL1 CD14 CD163 CD19 CD2 CD34 CD38 CD4 CD44 CD59 CD68 CD69 CD7 CD8A CD9 CDH5 CLDN5 COL1A1 CR2 CSF1R CXCR4 DCN EPCAM FLT3 GP1BA GPC3 GRHL2 HHIP HPGD ICOS IL3RA ITGA2B ITGB4 LYZ MCM3 MRC1 NCAM1 NRXN1 PDCD1 PDGFRB PECAM1 PRX PSAP PTPRC RUNX1 SFTPC SOX2 SOX9 THY1 TTF1 WT1

Column: 41467_2024_53752_MOESM1_ESM.pdf-1-Unnamed_0
Genes (23): ACTA2 CD163 CD19 CD34 CD4 CD44 CD68 CDH5 CLDN5 COL1A1 DCN EPCAM IL3RA MRC1 NCAM1 PECAM1 PRX PTPRC SOX2 SOX9 THY1 TTF1 WT1

Column: 41467_2024_53752_MOESM1_ESM.pdf-3-Unnamed_0
Genes (21): ACTA2 CD163 CD19 CD34 CD4 CD44 CD68 CDH5 CLDN5 COL1A1 DCN IL3RA MRC1 NCAM1 PECAM1 PRX PTPRC SOX2 SOX9 THY1 TTF1

Column: 41467_2024_53752_MOESM1_ESM.pdf-3-Unnamed_2
Genes (22): ACTA2 CD163 CD19 CD34 CD4 CD44 CD68 CDH5 CLDN5 COL1A1 DCN IL3RA MRC1 NCAM1 PECAM1 PRX PTPRC SOX2 SOX9 THY1 TTF1 WT1

Column: 41467_2024_53752_MOESM1_ESM.pdf-44-Unnamed_1
Genes (17): ACTA2 CD19 CD34 CD4 CD68 COL1A1 EPCAM MRC1 NCAM1 PECAM1 PRX PTPRC SOX2 SOX9 THY1 TTF1 WT1
